Paper: PMC11216877
Gene lists read by software from the paper's tables and supplementary files (Rummagene). Names were converted to human gene symbols, whatever the organism studied; row order is not kept.

Column: v319.xml-Table_2-Gene
Genes (25): TNFSF13B, LCN2, PLAGL1, ATP5F1D, OLFM4, DOCK4, IL4R, MPO, P2RY14, UTP20, SORT1, BPI, CEACAM8, IFITM1, RBM38, FCGR1A, CYTH1, ODC1, RIGI, ABCA13, IFI6, GAPVD1, CTSG, MEIS1, IFI44L

Column: v319.xml-Table_3-Unnamed_0
Genes (14): IL4R, ABCA13, IFITM1, UTP20, RBM38, SORT1, BPI, FCGR1A, GAPVD1, ODC1, DOCK4, LCN2, OLFM4, CEACAM8
